Paper: PMC9247466
Source: Rummagene, which extracts columns of genes from supplementary tables. Genes are given as human symbols even where the study used another organism, and not in the table's order.

Column: fgene-13-909012.nxml--Gene_end
Caption: was detected on BTA14. The genes identified within the candidate regions are summarised in **Table 1**  Genomic candidate regions detected by integrated haplotype score (iHS) and cross-population extended haplotype homozygosity (XP-EHH) analysis in the Nguni and Bonsmara population, p < 0.000153406519HSPB9HSP90AB195920426PRMT8METTL21CDNMT3BMBD3L154748417PLAURRELB101090609HMGCS2APOEKRT1730448182HSPH13581778324432635UBXN2B
Genes (13): HSPH1 UBXN2B KRT17 HMGCS2 HSPB9 METTL21C PLAUR DNMT3B APOE MBD3L1 RELB HSP90AB1 PRMT8

Column: fgene-13-909012.nxml--Gene_Name
Genes (7): SERPINH1 FAM110B DNAJC5B EEF1AKMT1 A2ML1 METTL21A DNAJB13

Column: DataSheet1.docx-0-Gene_name
Caption: Click here for additional data file
Genes (38): TNFRSF6B HSPB6 KDM5A UBXN2B DNAJC18 SETDB1 HSPA14 DNAJB9 FHL2 POLE4 HSPA9 DNAJC5 EHMT2 FAM110B DNAJB11 MROH8 HDAC9 MBD2 DNAJC7 ASH1L ADAMTS19 DNAJB4 KDM3B HSPH1 TGFBRAP1 DNAJC17 METTL17 KDM1B DNAJC30 KDM2B METTL25B METTL18 AARS2 GPR45 HSPA1L HSPA1A TRMT11 HK2
